Paper: PMC9984534
Source: Rummagene, which extracts columns of genes from supplementary tables. Genes are given as human symbols even where the study used another organism, and not in the table's order.

Column: 41467_2023_36914_MOESM5_ESM.xlsx-DEGs_E4_5_-_DEG_EPIvsPE-Unnamed_1
Caption: Wnt pathway is transcriptionally active in the ICM of preimplantation embryos by using an Axin**2**  Supplementary Data 2
Genes (691): AASS, ABHD17C, ACAT2, ACP6, ACTB, ACTL6A, ACTR3, ADPRH, AGPAT3, AGPAT4, AIRE, AKAP12, AKAP9, AMN, AMOT, ANKRD12, ANKRD33B, ANKRD37, ANP32A, ANP32E, AP2A2, AP2M1, AP2S1, APEX1, APOE, APOM, APPBP2, APRT, AQP8, ARF1, ARF4, ARF5, ARHGDIA, ARL6IP1, ARPC2, ARPC5, ASAH1, ATP1A1, ATP1B1, ATP2A2, ATP2B1, ATP5F1E, ATP5MC1, ATP5MC3, ATP5MF, ATP6AP1, ATP6AP2, ATP6V0A1, ATP6V0B, ATP6V0D1, ATP6V0E1, ATP6V1A, ATP6V1B2, ATP6V1D, ATP6V1E1, ATP6V1G1, ATP6V1H, ATRX, B2M, B4GALT6, BAG2, BAX, BCAS2, BCAT1, BCAT2, BEND5, BEX4, BNIP3L, BPTF, BRI3, BSG, BST2, BTF3, CACYBP, CALM1, CALM2, CALR, CALU, CANX, CARNMT1, CBX1, CCND1, CCND3, CD164, CD2AP, CD63, CD9, CDC42, CDC50A, CDCA7, CDH1, CDKN1C, CEBPZOS, CHCHD10, CHD4, CHMP4B, CIAO2A, CITED1, CITED2, CKAP4, CKS1B, CLCN5, CLDN6, CLDN7, CLIC1, CLIC4, CLIC6, CLNS1A, CLTA, CLTC, CMTM7, CNDP2, CNIH1, COL18A1, COL4A1, COL4A2, COLGALT1, COMMD3, COMMD4, COPA, COPB1, COPB2, COTL1, COX17, COX5A, COX6C, COX7B, COX7C, CPN1, CRELD2, CRIPTO, CST3, CSTB, CTBP2, CTH, CTNNBIP1, CTSA, CTSB, CTSC, CTSH, CTSL, CTSZ, CUBN, CUTA, CYP26A1, CYSTM1, DAB2, DAD1, DBI, DCTPP1, DDAH1, DDOST, DDX3X, DEK, DERL1, DERL3, DNAJA1, DNAJB11, DNAJB6, DNAJC10, DNAJC21, DNAJC3, DNAJC8, DNMT3L, DPM3, DPP4, DPPA4, DPY30, DRAM1, DSTN, DUSP9, DUT, DYNLL1, E2F4, EBP, EDEM1, EFNA3, EGFL7, EHD1, EHMT2, EIF1AX, EIF1B, EIF2S2, EIF4E2, EIF4EBP1, EIF4G2, ELL2, ELOB, ELOVL1, ELOVL5, EMB, EMC8, EMG1, ENAH, EPCAM, ERP29, ETV5, EVA1A, EVI5, EXOC3L1, F2R, F2RL1, FABP3, FASN, FKBP2, FKBP4, FKBP9, FLNA, FLRT3, FMR1NB, FN1, FOLR1, FOXA2, FOXQ1, FTH1, FXR1, FYRD1, G2E3, G3BP2, GABARAP, GABARAPL2, GALK1, GAS6, GASK1B, GATA4, GATA6, GCSH, GDF3, GGA2, GJA1, GLIPR2, GLO1, GLUD1, GLUL, GNB1, GNB2, GNG12, GNG5, GNPDA1, GOLGA4, GOLGB1, GORASP2, GPC3, GPX1, GRAMD1B, GSTA4, H1-0, H2AZ2, H3-3A, H3-3B, HAS2, HDAC1, HDAC2, HDGF, HDLBP, HELLS, HES1, HEXA, HHEX, HM13, HMCES, HMGA1, HMGB2, HMGCR, HNF1B, HNF4A, HSD17B12, HSF2BP, HSP90AA1, HSP90B1, HSPA5, HSPG2, HTRA1, HYOU1, ID2, IDH1, IER3IP1, IFI30, IFITM2, IFITM3, IGFBP2, INO80E, INSIG1, IQGAP2, ITGA5, ITGB1, ITM2B, IVNS1ABP, JARID2, JMJD1C, JPT1, JUNB, KDELR1, KDELR2, KDELR3, KDM2B, KDM5B, KLF5, KLHL2, KNOP1, KRTCAP2, L1TD1, L3MBTL2, LAMA1, LAMB1, LAMC1, LAMP1, LAMTOR1, LAPTM4A, LARP4B, LEF1, LGALS2, LGALS3, LGMN, LHX1, LIG1, LIPH, LMAN1, LMAN2, LMNA, LPL, LRP2, LRPAP1, LRRC59, LYAR, MACROH2A1, MAF, MAGED1, MAGT1, MANF, MCM7, ME1, MESD, MFSD1, MFSD12, MGST3, MIA2, MIEN1, MINPP1, MIX23, MKRN1, MLEC, MORC1, MORF4L1, MORF4L2, MPDU1, MRFAP1, MRPL15, MRPL23, MRPL34, MRPL42, MRPS24, MSH2, MSH6, MSMO1, MTARC2, MYBL2, MYDGF, MYL11, MYL12A, MYL6, MYO6, MYO7A, MYRF, NAA10, NASP, NCOR1, NDUFA7, NECTIN2, NEDD4, NEU1, NHERF1, NID2, NIP7, NKTR, NME1, NOA1, NOP58, NOSTRIN, NPC2, NPL, NRG1, NUDT21, NUS1, OAT, OOEP, OST4, OSTC, OTX2, P2RX4, P4HA1, P4HB, PABPC4, PAIP2, PARK7, PARP1, PCBD1, PCYT1B, PCYT2, PDCD6, PDCD6IP, PDGFRA, PDHB, PDIA3, PDIA4, PDIA6, PEG3, PFDN1, PFDN2, PFDN6, PFKL, PFKP, PGA5, PGP, PHC1, PHGDH, PHLDA2, PIGP, PIM2, PIN1, PKM, PLK4, PLOD2, PLP2, PLSCR1, PMEPA1, PMM1, PODXL, POLG, POLR2E, POLR2I, POLR2K, POU3F1, POU5F1, PPIB, PPM1L, PRDX1, PRELID1, PRKAR2A, PRPS1, PRR5, PRXL2A, PSMA5, PSMB10, PSMB6, PSMD11, PSMD7, PTH1R, PTMA, PTP4A1, RAB11A, RAB14, RAB1A, RAB2A, RAB5C, RALB, RARG, RASGRP2, RBBP7, RBM3, RBM47, RBM8A, RBMXL1, RBPJ, RBPMS2, RCC2, RCN1, RCN3, RCOR2, RDH11, RDM1, RDX, REEP5, RER1, RETREG1, RFC3, RHOA, RIF1, RNF121, RNF138, ROMO1, RPL11, RPL17, RPL18, RPL18A, RPL23A, RPL24, RPL27A, RPL32, RPL35A, RPL36A, RPL37, RPL37A, RPL39L, RPN1, RPS10, RPS13, RPS14, RPS15, RPS23, RPS8, RRAS2, RRBP1, RUNX1, RUVBL2, S100A10, SAP30, SAR1A, SAR1B, SARAF, SARNP, SCAND1, SCCPDH, SCD, SCD5, SDC4, SDF2L1, SEC61A1, SEC61B, SEC61G, SEC62, SELENOF, SELENOK, SELENOM, SELENOS, SELENOT, SELENOW, SENP3, SEPHS2, SEPTIN1, SERBP1, SERF2, SERP1, SERPINH1, SET, SETX, SFR1, SGK1, SGPL1, SHKBP1, SINHCAF, SIVA1, SKIL, SLC16A1, SLC16A3, SLC25A4, SLC2A3, SLC35B1, SLC40A1, SLC7A3, SLC7A6, SMARCC1, SMC6, SMCO4, SMS, SNRPB2, SNRPD2, SNRPE, SNRPF, SNRPN, SNU13, SNX2, SNX27, SNX3, SNX6, SOAT1, SOCS2, SOX17, SOX2, SOX7, SP1, SPARC, SPATS2, SPCS1, SPINK1, SPP1, SPTSSA, SRGN, SRM, SRRT, SSBP1, SSR1, SSR3, SSR4, STARD10, STARD4, STARD8, STMN2, STT3A, STT3B, STX3, STX7, SUGT1, SUMO1, SUMO2, SUMO3, SURF4, SUSD3, SWT1, SYCE2, SYCP3, SYNGR1, SYPL1, TAX1BP3, TBC1D24, TCEA3, TCOF1, TEAD1, TENT5A, TET1, TEX264, TFDP2, TFEC, TFRC, TIMM13, TLE4, TM9SF2, TM9SF3, TMBIM6, TMCO1, TMED10, TMED2, TMED7, TMED9, TMEM144, TMEM147, TMEM214, TMEM256, TMEM37, TMEM59, TMEM63B, TMEM9, TMEM97, TMSB4X, TOMM7, TOR1AIP2, TP53, TPI1, TPM1, TPM4, TPP1, TPT1, TRAM1, TRH, TRIM28, TTR, TUBA1A, TUBA1C, TUBA4A, TUBB2B, TWF2, TXNDC11, TXNDC12, TXNDC5, U2AF1, U2SURP, UAP1L1, UBA2, UBALD2, UBAP2L, UBE2A, UBXN1, UBXN2A, UBXN4, UFM1, UHRF1, UHRF2, UNG, UPP1, UQCR10, USP9X, UTF1, VAMP8, VAPA, VCP, VPS26A, VPS29, VPS35, WASF2, WDFY1, WDR43, WFDC2, XBP1, XPNPEP1, YBX3, YWHAQ, ZCRB1, ZFP42, ZFYVE21, ZMPSTE24, ZNF296
